Paper: PMC12881423
Source: Rummagene, which extracts columns of genes from supplementary tables. Genes are given as human symbols even where the study used another organism, and not in the table's order.

Column: 41598_2026_Article_36127.nxml-Table_1-Cancer
Genes (14): AKT1 BRAF CCND1 GRB2 GSK3B HRAS MAP2K1 MAPK1 MAPK3 PIK3R1 RAF1 SHC1 SMAD4 SOS1

Column: 41598_2026_36127_MOESM2_ESM.xlsx-S6-Unnamed_3
Genes (30): AKT1 AKT2 AKT3 APC BAX BCL2 CCND1 CDKN1B EGFR GSK3B JAK2 JUN MAP2K1 MAPK1 MAPK3 MAPK8 MYC NFKB1 PIK3CD PIK3R1 PIK3R2 PIK3R3 RAC1 SHC1 SMAD3 SMAD4 SOS1 SRC STAT3 UBC

Column: 41598_2026_36127_MOESM2_ESM.xlsx-S6-Unnamed_6
Genes (30): AKT1 AKT2 AKT3 CBL CCND1 CDH1 CDKN1A CDKN1B CREBBP GRB2 GSK3B HRAS JAK2 MAP2K2 MAPK1 MAPK3 MAPK8 MTOR PIK3CB PIK3CD PIK3R1 PIK3R2 PLCG1 PTPN11 RAF1 RHOA SOS1 SOS2 SRC STAT3

Column: 41598_2026_36127_MOESM2_ESM.xlsx-S6-Unnamed_9
Genes (30): AKT1 AKT3 AXIN1 CCND1 CDKN1A CREBBP EGFR EP300 GRB2 HRAS JAK2 LEF1 MAP2K1 MAPK1 MAPK3 MTOR MYC NRAS PIK3CB PIK3R2 PLCG1 PTPN11 RAC1 RAF1 SHC1 SMAD3 SOS1 SRC STAT3 TCF7L2

Column: 41598_2026_36127_MOESM2_ESM.xlsx-S6-Unnamed_12
Genes (30): AKT3 ARAF BCL11A BIRC6 CLTC CTNNB1 EGFR EIF2AK3 EML4 EP300 JAK2 MAP2K1 MAP2K2 MAPK1 MAPK3 NF1 NPM1 PIK3CA PIK3CB PIK3R1 PLCG1 PTEN PTPN11 RAF1 RB1 RHOA SOS1 SOS2 SRC STAT3

Column: 41598_2026_36127_MOESM2_ESM.xlsx-S6-Unnamed_15
Genes (30): AKT1 AKT3 BRAF CCND1 CDKN1A CDKN1B CTNNB1 E2F1 FYN GSK3B JAK2 JUN MAP2K1 MAPK1 MAPK3 MAPK8 MDM2 MTOR MYC NFKB1 PIK3CB PIK3R2 PLCG1 PRKCA PTPN11 RAF1 RHOA SOS1 SRC STAT3

Column: 41598_2026_36127_MOESM2_ESM.xlsx-S6-Unnamed_18
Genes (30): ADCY8 AKT1 AKT3 ATM BRAF CCND1 CDKN1B CREBBP E2F1 EGFR GADD45A GSK3B HRAS JAK2 JUN LEF1 MAP2K1 MAPK1 MAPK3 MDM2 MTOR MYC NFKB1 PIK3R1 PRKACB PRKCA RAF1 SMAD3 SMAD4 SOS1

Column: 41598_2026_36127_MOESM2_ESM.xlsx-S6-Unnamed_21
Genes (30): AKT1 AKT3 BRAF CDKN1A CDKN1B CTNNB1 EGFR FGFR1 FYN GRB2 JAK2 JUN KRAS MAP2K1 MAP3K1 MAPK3 NFKB1 NRAS PIK3CB PIK3CD PIK3R2 PIK3R3 PRKCA PTPN11 RAF1 SHC1 SMAD2 SOS1 SRC STAT3

Column: 41598_2026_36127_MOESM2_ESM.xlsx-S6-Unnamed_24
Genes (30): AKT3 BRAF CDKN1A CREBBP CTNNB1 EGFR GRB2 HRAS JUN MAP2K1 MAPK3 MAPK8 MTOR MYC NFKB1 NRAS PIK3CB PIK3CD PIK3CG PIK3R1 PIK3R3 PRKCA RAC1 RAF1 RHOA SMAD2 SMAD3 SOS1 STAT3 TGFBR1

Column: 41598_2026_36127_MOESM2_ESM.xlsx-S6-Unnamed_27
Genes (30): AKT2 AKT3 ARAF CDC42 EGFR GRB2 GSK3B JAK2 JUN MAP2K1 MAP2K2 MAPK1 MAPK14 MAPK3 MAPK8 MTOR NFKB1 NRAS PIK3CD PIK3CG PIK3R2 PLCG1 PTPN11 RAC1 RELA RPS6KB1 SHC1 SOS1 SRC STAT3

Column: 41598_2026_36127_MOESM2_ESM.xlsx-S6-Unnamed_30
Genes (30): AKT1 AKT3 BRAF CASP8 CCND1 CDKN1A CDKN1B EGFR GSK3B HRAS JAK2 JUN KIT KMT2A LEF1 MAPK3 MEN1 MTOR MYC NRAS PIK3CB PIK3CD PIK3CG PIK3R1 PIK3R3 RAF1 SETD2 SMARCB1 SOX9 TCF7L2

Column: 41598_2026_36127_MOESM2_ESM.xlsx-S7-Unnamed_1
Genes (21): ADCY2 ADCY4 ADCY5 ADCY7 ADCY8 AGO3 BRD1 CAMK2B CAMK2G DVL1 GAB1 GRIN2B KANSL1 KIDINS220 NRG3 PPM1B PRKCG PSME4 RAPGEF1 TNRC6B UBA52
